Source: Rummagene, which extracts columns of genes from supplementary tables. Genes are given as human symbols even where the study used another organism, and not in the table's order.

Genes (9): RPGRIP1, PREPL, EMB, SMARCAD1, STOX1, SMOC2, BTG3, KRT28, RB1CC1
Column: 41598_2023_35485_MOESM5_ESM.xlsx-Sheet1-Unnamed_3
Caption: addition, AGTR1 and NT5C2 were associated with pre-hypertension (FDR = 3.53E−02), and AGTR1 and KCNC**4**  Supplementary Table 4

Genes (24): KCNK10, MCM10, FBXL12, KLC4, EMB, TMEM109, TRAF6, SNX14, NHLRC2, ASPSCR1, LIAS, ZNF107, ANP32E, ATG7, AGTR1, FBXO25, MIEF1, KRT28, OSBPL9, PDE4C, SMARCAD1, DOC2A, RAB14, UBE2Q1
Column: 41598_2023_Article_35485.nxml--Gene
Caption: on the results of the adjustment for blood cell proportion, BMI, and smoking status, 1**2**  Candidate CpG sites for primer design for the external validation based on pyrosequencing analysisKRT28ANP32ERAB14MCM10ASPSCR1OSBPL9EMBTRAF6KLC4AGTR1SMARCAD1MIEF1SNX14NHLRC2PDE4CDOC2AUBE2Q1KCNK10ATG7LIASZNF107FBXO25TMEM109FBXL12

Genes (729): LYSMD2, PRR19, SMG9, PRPF40B, CNOT1, RDH10, SYNDIG1, SLC25A44, DCAF17, PARP15, SUMF2, NHERF2, WDHD1, P2RY2, TBK1, ZNF485, MYO1D, H2BC12, GALK2, SYT5, FAM162B, SDR39U1, PLD3, NFE2L2, IQCE, CASP3, LDHD, PLPPR2, PLEKHG6, THRAP3, HOXC4, FOXR1, PCNA, CIMAP1B, CEP41, TBC1D14, NOP2, NCOA6, TEKT4, ASAP3, ZNF268, TBC1D16, PRPSAP2, PLSCR1, SPN, DDX60, RAB14, GTF2A2, FXYD1, SH3PXD2B, KCNK7, PSMC5, RIC3, SNX16, GLRX2, DESI1, CAMK2D, PSIP1, SORBS3, TCAF1, FASTKD5, LRTOMT, DNAJC5, OSBPL9, SLC1A4, NAGLU, ZNF177, RNF14, PRMT5, DCAF4L1, TAX1BP1, COG7, MTERF3, OBSL1, BBLN, VGLL4, FEM1C, SLC27A5, CAPN1, IFITM2, VDAC2, PCSK1, NFATC4, ZNF93, ZNF169, CNNM4, PHAX, NEK3, GMFB, TSNARE1, HIVEP1, STARD10, ZNF677, ACSL1, ZNF195, ATAD5, MRPL35, STPG1, RTP5, SH2D3C, NDUFAF5, PTBP3, DMAC2, ZFYVE16, PRKACG, FBRSL1, ZNF521, RABGEF1, PPP2R3A, HSPA2, UBXN1, MBD3, TUBA1A, LBR, GABRB2, SOCS7, PELI2, CDT1, KRT28, IGSF8, CDC42EP4, ZMIZ2, SUSD6, CRK, AHR, CHMP4B, ZNF397, GSTO1, FAM177A1, GOLGA4, DAZAP2, MCFD2, APOM, XBP1, TMTC3, ULK2, COLEC12, ERVMER34-1, PDCD5, MINK1, ZNF2, SHKBP1, ALK, GGA2, SOX18, CELF6, KIDINS220, SERPINI1, TMEM50B, CYP4V2, DOC2A, MIEF1, NUB1, CSNK1E, VPS4A, VCPIP1, CCDC86, GJA9, NUDT3, NADSYN1, SEZ6L2, TRAM2, PIK3CA, CACNA1C, RPS6KB2, NAPRT, PDCD2, NFATC2, CYP2R1, L3MBTL1, WDR81, MICALL2, CNOT8, EVPLL, ZNF879, STIL, RASGEF1C, FGFR3, NRTN, GZF1, CFLAR, SKIL, ITGA1, TXNL4B, PGM1, SLC5A7, DMRTB1, PPP6R2, PLXNA1, MAPT, CPNE9, PLBD2, RARRES1, TMEM102, CHTF8, ZBTB4, CLIC1, ASPSCR1, OTUD4, UBB, ARHGAP11B, RPL27, NNT, FGFRL1, GAB4, PPP1R16A, SNUPN, DYNLL2, TRDMT1, KLK10, CUEDC2, ZNF792, ACADM, ATG4D, AKT1, EPHX3, EP400, RPL22L1, KCNK10, RNF187, PCGF3, LTA4H, ATG7, KLF7, HSD17B4, HSPA1L, UBTD2, ZNF532, WDR72, ZNF235, TUT4, KCTD13, CALB2, RTN2, ADRB2, FBXW9, TYRO3, LRRC4B, ZNF517, FARSB, NAT2, SLC25A45, MTO1, MCC, ZNF121, MPZ, TNIP2, ASPA, PLOD1, ADD3, ASNS, USP36, HAMP, H4C8, HNRNPR, MDP1, LGALS7, ZNF426, LIX1L, CDK12, GPATCH1, MRPL13, HMCES, UBIAD1, PRKAR1B, CERS4, RIMS3, CARF, P2RX4, BCL6, ODF2L, SMARCAD1, MFAP2, NPBWR2, DNPEP, PLTP, ZSCAN5B, RPTOR, ASAH2B, UBOX5, ATPSCKMT, FAM217A, BAD, ZBTB46, DHX37, AQR, DGUOK, MAN2C1, CAMKK1, SKP2, UCKL1, SNX14, ELMOD3, BLOC1S5, HOXD8, FUT9, FAM32A, UNKL, AMZ1, SF3B4, BRD2, RASAL1, HMBS, PARP1, GPR137, SHBG, CCDC138, ZDHHC19, TBL2, MSMO1, KLC4, RFX7, ZP3, ARHGAP17, CEP44, NBPF15, TRNAU1AP, CACNG4, ZHX2, PLAGL1, SRD5A3, ZNF146, EIF5A, FN3K, MIIP, COPG1, RAE1, TPRKB, MTHFD1L, ZNF747, ACLY, TSSC4, CATSPERE, POLD3, DHFR, ANKRD54, ACCS, UBE2Q1, UFM1, BRIX1, SH3RF2, CAPZB, TPX2, INPP5A, RAD52, EPOP, ESRRB, PGM2, MRPL16, BLTP3B, URI1, SLC4A2, ONECUT2, ZNF610, ADARB1, N4BP2L1, RPS9, SLC8B1, PROKR2, SLC39A1, ADCK2, TIMM50, ZNF414, VAPA, GSE1, PACRGL, LIN7A, METTL16, PLCG1, CACNA2D2, LRP2, ZBBX, FAHD2B, MGLL, PYY, RAB43, CENPA, DYNC2I2, KDM2B, ANAPC1, DAG1, GRM1, SIX4, RBFA, OLFM2, RAB11FIP5, SSR2, HLA-B, SNX8, ANAPC5, POLR1A, PLA2G12A, MAMSTR, DUSP14, FAM111A, PLEKHG4, EMB, MCEE, SMKR1, NCOA4, ZSCAN18, UTP4, PROM1, TIRAP, BLOC1S4, LDHB, KRT18, STK17B, OTUB1, MORF4L1, KLLN, SBF1, RNF138, IL15RA, TRAPPC6B, UIMC1, TAF1A, PIK3IP1, IGF2R, SPATS2, FOXD4, HSPB6, WRAP53, PRIMPOL, ZNF22, ZNF84, NUDT17, CMBL, KCNMB3, PHF19, DPP8, SPAG1, MCM10, SNAPC1, TULP2, TMEM88, TMEM86A, SLC44A2, RBM25, OPTN, FA2H, CD276, ACTR6, MMP15, SIPA1, CSNK1G2, SCYL1, CATSPERQ, AAAS, TEKT3, ZNF682, PCBP1, GLI1, DALRD3, FAM171A2, KRT27, PPIE, RFLNA, MYO10, FANCG, PSD, ARL5A, MRAP2, ZNF639, VRK2, GTF2B, CMTR2, GABBR1, ZNF114, APTX, CDON, RNF31, ENTPD6, FBXL12, NCAPH2, FSCN1, ZNF717, ZNF559, CUL2, TRMT10C, GABPB2, IVD, XRCC1, LINC02210-CRHR1, HMGN4, TPTE, TBX15, PTP4A1, UQCRC1, CAVIN1, PLXND1, INVS, CYB5R1, FAM110C, RAB22A, RIPOR2, SLC16A5, PFAS, MMP24OS, GLB1L2, IFNAR2, NOPCHAP1, NIPA1, RAB18, NIPSNAP1, DPAGT1, ZBTB8A, TRAF6, BANP, FAM181B, EPCAM, DFFA, ZNF875, MED17, SIX3, RNF125, TBC1D9B, KBTBD3, PDE4C, ZNRF1, ITPR2, PPP1R9A, RNF150, ACAD10, DZIP3, KIAA0753, PPP1CA, BBS5, GGACT, EGFL8, POC1A, CDC26, CCDC127, ZNF3, ARG2, PSMB1, IFT25, SETD4, ASPG, ETV5, AMACR, ABRACL, BID, MISP, IST1, NBR1, BCAP29, XPO1, ADGRF3, NOL3, PMEPA1, PLK4, TEX101, ARPC1A, CBFA2T3, PTPN12, MAN1C1, NUBP1, FOXP1, HEXB, RFXANK, ARMC6, SH2D3A, SCTR, SMCO3, ACKR2, GUK1, IFT22, GPR161, MBLAC1, FCGRT, RPL19, SNTA1, POTEF, ATP8B2, TIPARP, HCST, SH3PXD2A, ANKRD44, ZNF107, ZMYM5, TMEM109, ZNF346, ANG, PARP14, NHP2, EPHX4, MIS18A, MARCHF2, SLC50A1, FKBP1B, FAM184A, ANP32E, MRPL23, RNF182, SERINC1, PAQR4, PSMB8, LIAS, DNAI4, IFT81, ZNF808, SEC23B, ZNF804A, PRR23B, TMEM68, LOXL2, SERTAD1, ZNF316, CTSV, GSTO2, NUMB, WIZ, SERPINB6, SLC35A4, PRDM11, ULK1, BTC, KANK2, PAXBP1, TMEM87B, TBCEL, PRKCZ, ZNF512, C1QTNF9, DSCAML1, GNAI2, ATN1, TMCO4, KLHL20, PIK3AP1, BCL2L13, RBM45, FLRT2, WDR83, MEIS3, MLST8, CFAP206, AUH, NHLRC2, SERINC5, RPL26, NKX2-8, CHFR, AKR1B1, PKP3, BRPF3, METTL22, CATSPERG, ST7, CASZ1, TERB1, SLC10A4, HEXIM1, DNAJB5, SFPQ, SNRPC, NOP58, RNASET2, B3GALT4, CD14, RDM1, HRC, SACK1E, PDCD6, YME1L1, HNRNPD, COX6C, RCC2, ZNF429, COQ4, HINT3, AMPH, MAPK7, HDLBP, RPF2, DPP9, TSHZ1, CDHR5, COX6B1, SPECC1L, ESRRG, ZNF276, ZNF69, ALDOA, SAXO5, DEF8, DLGAP4, HES7, DHODH, PROS1, TTPAL, ZNF248, CCDC174, AFG3L2, SLC22A16, FAM174A, MCAT, DDX24, BAIAP2L1, AGTR1, PHLDB3, IMMT, STAT5A, MYO18A, CIART, KIAA0930, ZNF549, CCDC27, COMMD5, WDR59, FOXD2, ANXA7, TOMM20, SPHK2, TRIM7, RAI14, YPEL3, LTAP1, SLC1A5, FBXO25, CHMP2A, OSR2, MAST3, RWDD3, GAPDHS, ZNF845, STN1, LKAAEAR1
Column: 41598_2023_35485_MOESM3_ESM.xlsx-Sheet1-Unnamed_3
Caption: methylation regions, the effects of cell proportion on the results of EWAS should be considered**2**  Supplementary Table 2

Genes (11): ASPSCR1, SMARCAD1, TRAF6, OSBPL9, MIEF1, DOC2A, AGTR1, EMB, ANP32E, RAB14, KRT28
Column: 41598_2023_35485_MOESM4_ESM.docx-0-Gene
Caption: from the results of EWAS with no adjustment for blood cell proportions (Supplementary Fig. **3**)  Supplementary Table 3

Genes (9): TBX6, PYCR1, GPS1, PARP8, MVP, PPP4C, TTC39A, HIRIP3, DOC2A
Column: 41598_2023_35485_MOESM6_ESM.docx-0-Gene_symbol
Caption: = 3.22E−02 and diastolic BP (FDR = 3.22E−02) (Fig. 3). In addition, AGTR1 and NT**5**  Supplementary Table 5

Paper: PMC10199928
